Gene lists read by software from the paper's tables and supplementary files (Rummagene). Names were converted to human gene symbols, whatever the organism studied; row order is not kept.

Genes (475): A2M ABCF1 ABL1 ACAA2 ACACA ACACB ACAP2 ACAT1 ACOX1 ACSF3 ADA ADH6 ADK AFMID AGK AK3 AKT1S1 AKT2 AKT3 ALDH2 ALDOA ALOX5 AMPD3 AP2S1 APOB APOE APRT AR ARF5 ARID1A ARID1B ARID2 ARPC4 ASH1L ASPA ASPNAT ATF4 ATF7 ATF7IP ATG2B ATOX1 ATP6V1F BAD BCL2 BCL2A1 BIRC3 BLK BRAF BRCA1 BRCA2 BRCC3 BUB1 CA12 CAB39 CACNA1A CACNA1E CACNB4 CACNG2 CAD CARD11 CBL CBR4 CCL4 CCL5 CCNB2 CCND1 CD163 CD244 CD247 CD27 CD274 CD276 CD28 CD36 CD3D CD3E CD3G CD4 CD40LG CD6 CD63 CD68 CD84 CD8A CD8B CDK9 CLOCK CLSPN CMKLR1 COG7 COL4A1 COL6A1 COL6A3 COPS6 COX14 COX4I1 COX5A COX5B COX6A1 COX6B1 COX7B COX7C COXFA4 CPS1 CPT1A CS CTCF CTLA4 CTSA CTSS CTSW CXCR6 CYBB CYP1A2 CYP1B1 CYP8B1 DEPTOR DNAJC14 DTL DUOX1 ECHS1 EDC3 EEA1 EGFR ENO1 EOMES EPC1 ERCC6 ERN1 EZH2 FABP5 FAHD1 FANCD2 FANCI FASN FCAR FCF1 FDX1 FLT1 FNIP1 FNIP2 FPR1 G6PD GABARAP GADL1 GAPDH GAPVD1 GART GBA1 GCLC GLS GLUD1 GLUL GMPR2 GMPS GNG12 GNLY GNS GOT2 GPI GPS1 GPX4 GRAP2 GRIN1 GSK3B GUSB GZMA GZMB GZMH H6PD HACD2 HADH HERC1 HEXA HIF1A HIF3A HK1 HK2 HK3 HLA-A HLA-C HLA-DQA1 HLA-DRB1 HLA-E HNF4A HSD17B8 HSF1 HSPA2 HSPA4 ICOS IDH2 IDH3A IDH3B IDH3G IDO1 IFNG IL21R IL2RA IMPDH1 IMPDH2 INMT INSR IRF1 IRF4 ITCH ITGA1 ITGA11 ITGAM ITGB1 ITGB2 ITGB5 ITK JAK2 KANSL1 KAT6A KDM3B KIF2C KLRB1 KLRD1 KLRK1 KMT2A KMT2D KMT2E KPNA2 KRAS KYNU L2HGDH LAG3 LAMA4 LAMB1 LAMTOR4 LAMTOR5 LAT LCK LDHA LDHB LEPR LTA4H LTB MAP1LC3B MAP2K3 MAP3K12 MAPDA MAPK1 MAPK8 MAPT MAT1A MAT2A ME2 MGST3 MKI67 MLYCD MPC2 MRPS5 MS4A1 MS4A2 MSH2 MTF1 MTOR MYBL1 MYBL2 MYC MYD88 NADK NADK2 NCOA2 NCOR1 NCR1 NDC1 NDUFA1 NDUFA11 NDUFA12 NDUFA13 NDUFA3 NDUFA6 NDUFB1 NDUFB10 NDUFB11 NDUFB2 NDUFB7 NDUFB8 NDUFS7 NDUFS8 NEDD8 NFAT5 NFE2L2 NFKB1 NFKB2 NKG7 NME1 NOS1 NOS2 NOS3 NOX4 NPM1 NR2F1 NRAS NRDE2 NRF1 NSD1 NT5E NUP205 NUP62 OAZ1 ODC1 OGDH PAH PCLAF PDCD1LG2 PDHA1 PDK1 PDK4 PDP1 PDPK1 PEBP1 PFKL PFKM PGD PGK1 PGM2 PIK3C2A PIK3CA PIK3CD PIK3R1 PIK3R3 PIK3R4 PKM PLCG1 POLE POLR2A PPARGC1A PPAT PPM1A PRDX1 PRDX5 PRF1 PRIM2 PRKAA1 PRKAA2 PRKAB1 PRKAB2 PRKAG2 PRPS1 PSMA3 PSMA7 PSMB1 PSMB10 PSMB3 PSMC1 PSMD13 PSME2 PSPH PTEN PTGER4 PTGS1 PTK2 PTPN5 PTPRC RANBP2 RB1CC1 RBBP5 RBKS REST RICTOR RIMKLA RIMKLB RPIA RPL23 RPLP0 RPS6KB1 RPS6KB2 RPTOR RRAGC RRM1 RRM2 RUNX1 RUNX2 SAP130 SCD SDHC SEC13 SEM1 SERINC1 SERINC3 SERINC5 SH2D1A SHMT2 SLC16A1 SLC16A3 SLC16A6 SLC16A7 SLC1A5 SLC27A1 SLC2A1 SLC2A14 SLC2A3 SLC2A5 SLC2A6 SLC3A1 SLC3A2 SLC7A11 SLC7A5 SMAD2 SMAD3 SMAD4 SOD1 SOD2 SOS1 SOS2 SOX2 SPIB SQSTM1 SREBF1 SREBF2 SRM STAM2 STAT1 STAT3 STAT6 STK11 TBC1D10B TBP TBX21 TBXAS1 TECR TET2 TF TFAM TFRC THBS1 THBS2 TIGIT TIMELESS TK2 TKT TLR10 TLR4 TLR7 TNF TP53 TPH1 TPR TRAF1 TRAF6 TRAT1 TTPA TXN TXN2 TXNRD1 TYMP UBB UCK2 UMPS UPP1 UQCR10 UQCR11 UQCRQ USP39 USP8 VEGFA VHL VPS28 WASHC4 WDR45 WRN XRCC2 YWHAZ ZAP70 ZNF100 ZNF136 ZNF43 ZNF675 ZNF682 ZNF708 ZNF91
Column: Table_3.xlsx-S3_Metabolomics_gene_list-Supplemental_Table_3_Metabolic_genes; Table_3.xlsx-S4_PBMC_CGC_vs_non-CGC_CD4-Unnamed_2; Table_3.xlsx-S6_PBMC_CGC_vs_non-CGC_CD8-Unnamed_2; Table_3.xlsx-S8_PBMC_CGC_CD4_vs_CGC_CD8-Supplemental_Table_6_Differential_gene_expression_of_metabolic_genes
Caption: analysis to assess differences in 475 genes involved in metabolic pathways between cell types (**Supplemental Table 3**)  Click here for additional data file

Paper: PMC9971959
